Gene lists read by software from the paper's tables and supplementary files (Rummagene). Names were converted to human gene symbols, whatever the organism studied; row order is not kept.

Genes (5): CXCR3, CX3CR1, CCR6, CCR5, CCR3
Column: jbr-25-02-141.nxml--CR
Caption: chemokine receptors examined showed no significant differences between the CIU group and dermographism group (**Table 3**)  Mean mRNA transcript levels of chemokine receptors in the study subjectsCCR3CCR5CCR6CXCR3CX3CR1

Paper: PMC3596706
